Paper: PMC8836399
Gene lists read by software from the paper's tables and supplementary files (Rummagene). Names were converted to human gene symbols, whatever the organism studied; row order is not kept.

Column: ijms-23-01875.nxml--Target_mRNA_Gene_Name
Caption: the results of whole transcription sequencing and bioinformatics analysis (Table 2, Table 3 and **Table 4**)  Target genes prediction of 3 differential miRNAsMAN2A1GTPBP1POLR2FPRPHDNAJC22NUP50FGFR1OP2PABPC4TRMT11CCDC68RIBC2SULT4A1ORMDL2GPR162DSP
Genes (5): MAN2A1, HEATR5B, DNM2, NUBPL, FAM149B1

Column: ijms-23-01875.nxml--Target_Gene_Name
Genes (15): NUP50, MAN2A1, POLR2F, GTPBP1, DNAJC22, PABPC4, RIBC2, PRPH, FGFR1OP2, TRMT11, CCDC68, DSP, GPR162, ORMDL2, SULT4A1
